Gene lists read by software from the paper's tables and supplementary files (Rummagene). Names were converted to human gene symbols, whatever the organism studied; row order is not kept.

Genes (21): STN1, ABCA3, DSP, MUC5B, MAPT, MDGA2, ATP11A, SPPL2C, NAF1, TINF2, DPP9, SFTPA2, TERT, FAM13A, RTEL1, DKC1, TOLLIP, MUC2, AKAP13, SFTPC, PARN
Column: v1.xml-Table_1-Unnamed_1

Paper: PMC6378692
